Gene lists read by software from the paper's tables and supplementary files (Rummagene). Names were converted to human gene symbols, whatever the organism studied; row order is not kept.

Genes (2218): RLN2 HSPB1 TEC ROM1 PRKAR1A PLIN2 GPR68 LAT PDGFRB TGFB1 SYT1 CD200 DYNC2I2 DOCK7 IL18 DEFB1 PTHLH CEBPB CTSO LARP1 ID2 NOCT LAIR1 DCN KDR KIT CSNK2A1 FGF11 NFATC3 IL23R ATR ERBB3 USP4 PLEKHM1 EPO RHOBTB3 NPHP3 PEX1 TFIP11 SRP19 KLF5 TFRC GCKR PSTPIP1 RAB6C FGB BSG ARL4C CXCR1 CER1 ALCAM MBD3 CAMK2D CCNA2 RBP4 PPP1R13B TMEM178A KLK3 SOX6 DAGLB H2AC20 ITGA6 PECAM1 FAM20C AREG DOCK1 POLR2L CUL9 BRAP GDF15 GPNMB MATR3 NTN3 IL23A PIK3C2A IRAK4 CTC1 MME HSD11B1 TWIST1 SASH1 TAC1 NEDD4 FOXRED1 RAB34 KLRB1 FGF1 TIA1 CA2 HEMGN FOSB FMNL2 CXCR4 GNAS DNAH8 CLCN7 IFNB1 SH3PXD2A JAZF1 H3C12 LTBP1 LAMA5 AIMP2 BCL2 RAB3D IDO1 ITGAX IGFBP3 PTEN ACVR2A QKI IREB2 BDKRB2 IL17A DNM3 ERFE CDCP1 CUL1 CTSC IL1B SIRPB1 CA9 ACE IL17RA TYK2 TNFRSF10C RIPK2 ACTA2 VDR MYOD1 ACADVL CYP24A1 FCGR2A ADAMTS9 SFRP1 S1PR2 DHX30 ARHGEF9 KRAS PRDM1 ANGPT1 VASP JUND CASP9 CTSB SRC IL1RAPL2 GLO1 CTDNEP1 CSF1 ATP6V1E1 GUCY1B1 FMNL3 CLCF1 TNFRSF13B RAMP1 GNA11 FHIT TOP2A NEURL4 ATP6V0E2 BLVRA CD38 NOTCH1 USP13 PRKAB1 COL3A1 MST1R HHEX KRIT1 ZIC1 PRLR FLNC ATP2B1 NR2C2 PPIB CBX5 HGF AGTR1 LPXN RBX1 THPO TLR2 NLK LILRB4 ITGB1 SYK AGK S100G SMAD7 CXCL12 BCL2A1 RPS27A PTK2 RSPO2 AGFG1 EDNRA ANPEP NOTUM EGR1 DAXX OSM HDAC1 ITGB3 FGFR1 TGM2 BMP8A DCAF13 ARHGEF2 COPE PROCR GTF2H4 BCL2L1 CTNNB1 HCST SPAG17 LILRA1 ITGB8 STUB1 DCST2 TCIRG1 CD14 UBE2D1 TLR5 ETS2 DLG4 FANCI PLXNA3 SLC6A4 RUVBL2 TEK HES1 TREML1 CORO1C DHFR PAG1 DIO3 NOX4 RXFP2 JDP2 LRP5 NOS3 IPO9 CD4 PPP1R10 BCL6 GIT2 BMP7 RASSF2 ADIPOR1 AIMP1 KRT13 SLC22A9 G6PD SF3A3 SLC15A3 DRD3 RICTOR KIDINS220 YY1 KEAP1 MCM7 CEP78 TP63 ATAD1 CSTB NRP1 ITLN1 CD63 MMP7 PLXNA1 PRDX1 SPARC BAG2 H3C1 IL11RA S100A4 SLC16A13 PLCG2 MAP2K7 P2RY2 STAT5B DRD4 IL4R CFLAR ADORA2B NDUFA3 LPIN1 PIK3R5 TNS3 RET DSPP GTF3C3 FAM3B CDKN3 GLI1 ACTR2 SRA1 CD226 CCDC154 UBFD1 PRTN3 MFHAS1 ID3 ERLIN2 SUGT1 DRD2 CCL22 ACTC1 MAP1B ATP6V0D2 NT5E CCR3 RLN1 TRPV4 EFNB2 GDF2 SLC25A4 RHOU ANG FLT4 PMPCB AGER GAB2 RBBP6 ANXA2 CLEC2D STX6 IL13 TRAIP SELENOI MAPKAPK5 PRKCZ IDH2 PTGIS TPT1 MMP13 IPO4 NCK1 CAMK2G KMT2A CALCRL AHSG BAIAP2L1 MAP3K5 NFATC4 CNOT3 MARK3 MPO H3C3 MMP12 RELA TTC17 PSMD13 TGFB3 GPR137 CCL7 NELL1 PGR SMN2 SH3KBP1 SLC25A17 RBPJ MXRA8 CCL17 P2RX6 PHKA2 PLEKHO1 CTTN CAMP ELANE MTOR PIM2 CXCR2 CD47 DES RAMP3 BLVRB PDPK1 CHUK SYNM SLC12A3 GBP1 H3Y1 ICAM1 CALM1 TNPO1 IGSF3 SELP INPP5F CTSK SNAP25 MLKL MAP3K2 GRB2 NCOR1 TSBP1 BGN NFKBIE BDKRB1 MAFB ABR SLC34A1 TRIP6 ANXA5 ERBB4 ULK1 PYCARD CCR1 ASCC1 ADAM10 ATP11B TSLIG3A PAK1 TRPV5 TRAF3 RUNX2 MAP2K2 SH3BP2 PRKN IGFBP4 TRPV2 RAG2 PTGDS GC ARR3 SFRP4 IRAK1 FGF21 ASIC2 JUP NPLOC4 GATA2 TNFSF12 GLB1 SRP68 NUCB2 NFATC2 PILRA PRL VEGFC IL21 PLXNA2 HSP90AA1 MMP14 ATP6V0A4 DCSTAMP HSF1 NBR1 MYC LNPEP PHF23 MYO1C MAP2K4 NCAM1 DUSP6 MSLN DCTN1 RAB9A SEM1 CBL LDHC ANO5 PHETA1 FYB1 MCCC2 DPRX VEGFB HSPA1A AR MAPK13 OGN ABT1 PFKM WNT5A CHMP2B CIB1 CCL3L1 SMARCE1 SART3 NFKB1 TRIP10 TNF TAB3 SP7 CCN1 WNT16 EFNA2 EPHB2 SKIC2 UBE3C UBE2V1 KBTBD11 CASP8 SYT7 G6PC3 LRP1 SEMA3A NCKIPSD ADM2 PTPN12 HDC STOM SLC2A1 WDR75 KRT5 CUBN PSMD4 KNG1 MIMS1 TPX2 RUNX1 TRADD TGFA ATP6V1B1 IL10 B2M ENDOD1 CLIC5 ADORA1 CXCR5 ATP6V1C1 CR2 RUNX3 ACKR2 OTUB1 P2RX7 ARAF CD151 LRP10 GEMIN4 TGFBI PTPRU HYOU1 IDH1 MARCO HTR2A NFS1 CDK5 PSMD8 CXCL16 NFKBIB ATP2B4 SLC37A4 BIRC3 DNMT1 WNT3A ASH1L ESYT2 CD163 FGF14 HDAC7 HDAC3 BMPR1A HRH4 DAPK3 RAB6A DDX52 LEP GNPTAB SKP1 ITGAV SRCIN1 DPP3 ALPG MGP ZBTB4 DSG2 DYNLL1 CTSS DMP1 TRPC1 GRK3 COL27A1 FDFT1 H3Y2 VTN KRT3 WDFY3 FSHB F2RL1 GNRH1 DDX50 RXFP1 LTF MMP3 PDGFD FCGR2B IBSP CDK2 PTGER2 POLR2A PSMA3 TSPAN32 CSK SMURF1 THRAP3 MMP9 CSF3R WWP1 TAFA5 LCORL ADGRV1 TRPV6 CREB1 CNTF STK4 CD1A GPC4 PSEN2 BABAM1 PLD1 NID1 FHL2 ARRDC1 MMP8 CCL3 ESR2 IRAK3 PRKG1 IL11 CYP19A1 IGFBP2 SRD5A1 MAP4K4 CTSG WDHD1 CTNNA1 IL18BP DRD1 CCL23 LTBR CCR6 TOLLIP HCK MACROH2A1 KIFC1 TMSB4X TNFSF13 GGT1 PPP1R18 RYR2 NCBP1 THOC5 S100B CLPX DOCK2 PSMB2 TUBA1B HTRA2 GDF6 ZNF638 COL5A1 MALT1 CGA MVK TIMP1 ECD GBA1 BMP4 PTGIR INSL3 MYO10 ITCH DCAF1 SH3YL1 PPARD PXN TRAF5 COL1A1 PIK3CA FDCSP NLRC5 LAMTOR2 CENPW APOD SMPD1 SATB2 POLR1H PLAT CCL8 ZMYND11 SELL PMPCA FGF9 POTEM RNPS1 IL6 SOCS1 TBC1D25 ABL1 IGF1R NR3C1 SF3B4 TCF12 IK TYR INHA WWP2 MDK RAB27A SPEN CD274 ATP6V1G1 AXIN1 H3-5 HLA-A ZNF467 GSN IL9 PELO DEPDC1B LRP6 CD81 MAPK10 NFKB2 JAK2 NFATC1 UBQLN2 VCP CALB2 IAPP PIK3CD NPR3 GFER THBS4 RETN GRM8 RAMP2 RNF39 UBC CHTOP TUG1 FCGR3A COL6A3 HCFC1 KAT2B CCL21 WDR11 CCL4 PDGFA COL4A3 KCNH2 CD300LF POLD1 VAV1 RANBP9 CPSF2 PIEZO1 FGF23 ARHGEF3 GSDMC CEACAM3 TGFBR2 PDGFRA TFPT MFGE8 OSTM1 LGALS3 TRIM63 GUSB SMAD5 FANCD2 OXT IL33R SLC39A13 DLG1 ENO1 CHRD ZNFX1 LGALS1 TNFSF14 GHR TFEB CPXM1 CYTL1 ETS1 GABARAP POLDIP2 FOXP1 IL6ST CDH2 IKBKE SLC38A10 PTK2B VIP TG ZFAND5 FGF6 WWTR1 GPATCH8 SDHB TRIM25 WIPF1 SLC3A2 ITGAM ARFGEF3 EPHA1 GATA3 CAMLG AKT1 PRXL2A UFD1 SNTB2 AAR2 NDUFAB1 PTPRF MED24 MYOG CD53 ALOX5 ITGA2B YWHAE NFAT5 MKI67 RBM15B GTF2B WTAP CCN2 BRD4 PSMD1 TBC1D2B MAPK1 NF1 PAX7 ALPL RPL19 GATA1 USP7 RACK1 MSN PIN1 VEGFA STAT3 DENND2B RSPO3 NR1I3 MAST4 CYB5D1 IGFL3 DEFB103B FAAH NTRK1 LCN2 PC GADD45B LYVE1 IL1A ALDH2 F5 PTPRC CIITA ANXA2R IL2 UBXN6 AMOT NEDD9 SLC10A7 SYP HDAC6 FAS DOCK6 PSMB5 TNFRSF11A ADPRH CST3 PHB2 MAPK12 SLC25A5 SOST PDCD4 BIRC5 SLC9A6 PER1 DEF8 VPS39 ZCCHC2 IL12B MAGED2 RAB13 MINDY2 CX3CL1 PLA2G4A CGB3 LRRK2 TRAF1 BMI1 CTNNBIP1 BBLN CACNG8 CDH1 FASLG PLPP1 CA10 XPO1 CCR7 GPR183 ITGA5 PIK3R1 ESRRA SIGLEC15 TSPAN6 MSL1 LDHD BMP6 DDX17 ELP5 KMT2B RAC1 IL27RA TNFSF11 CD68 CCL2 GPR55 CYP27B1 IL17D BNIP3 ULBP1 TNKS2 ATRX LBR BAG6 PRDX2 SLC14A1 MIF ADRM1 ICOSLG ANXA1 SLC2A11 KDM1A TYRO3 PAFAH1B1 TFEC CSN1S1 CD59 ATP6AP1 THBD SERPINH1 JAG1 HSPD1 ENPP2 ATF4 NOS2 CALCA PIAS3 CLDN18 ARPC5 RBM5 CA8 CABIN1 MAPK7 SLC4A2 USP6 BIRC7 SCG5 ATF7 RYR1 SMOC1 PLOD3 CCN3 CAT ICOS ACSS2 SST MYO1B IGF2BP3 TXN U2SURP U2AF2 GPATCH1 EBF2 PARK7 STK11 MST1 DOC2A UCHL1 MBTPS1 LY96 GSDMA SNRNP200 UGDH SHH GGPS1 CCND3 ORMDL3 SIX1 ARAP1 CISH ALK MAPK9 BMP5 UBE2N IL1R1 TAL2 INHBA IL1RAP STOML2 LRRC17 LILRB3 PHEX DAPK2 F13A1 SCD MLLT11 TXLNG ATP6V1B2 GSDMB F9 JAK1 HSD17B12 TNFRSF13C IRF8 MAP3K14 THADA DCST1 FGA PSMD2 PLAG1 CST6 FRK TAP2 CFTR TIMP2 HUWE1 SLC16A2 PLA2G2A CACNA2D1 SLC7A5 PLOD2 HMGA1 PLXNC1 CARD11 UBE2V2 TAF12 PLK1 SOD2 TSPAN17 NR1H2 RPTOR ZC3H14 APOE EP300 TNKS TRPC7 CHCHD10 IGF1 NUP205 KCMF1 CBLB ARHGEF7 SMAD2 STAT6 ST3GAL4 PDE4A TNFAIP6 SBDS LIPA NCOA2 MON2 MMACHC BCL3 LYN LIF CTF1 KDELR2 WDR82 HTR3A PTN MEF2C GABPA GOT1 CD84 IL7 CEBPA JUNB CA4 PTS NKX2-1 BAX PIP IL34 C2CD5 ITGA2 TNFSF13B CHRNA7 RIN3 KLF10 SLIT2 ABCF1 CAMK4 OCSTAMP CLC PSMB3 TRPM7 ANGPT2 FKBP5 CYLD NOS1 NCK2 NCOR2 FARP2 LAMA1 CYCS ITSN2 CTBP1 PARD3 PLEKHG5 SCIMP MYO5A TNFRSF14 CCL14 ADCY10 RGS12 IL1R2 MEF2A KDM6B BRAF LENG8 TRIM3 LTN1 MAP3K7 IL37 DMD RAPGEF3 FLVCR2 IL15 B4GALT7 PDPN BCL2L11 DNM1 SLPI KITLG ASXL2 CXCL9 WRAP53 TREM2 CDC42 P4HB TRIM21 DLG2 LILRA2 ROCK1 CFC1 ZYX GSDMD ELN TFG HPSE SLC26A2 SCRIB BIRC2 LRP12 TTR RUVBL1 RARRES2 BST1 CTSL TRAFD1 ADAM19 LCP2 PSMC5 HBEGF SRSF7 MYOM2 MDM2 IDUA TNFSF10 BCR PTGER3 RAP1B WNT1 FSHR STX4 CD37 KRT1 TSEN34 KDM8 MAP3K3 HNRNPA1 DDR1 ABCA3 MYO1E TAB1 SEC61A1 PIK3R2 FGR PTPRS PTGER4 RNF114 NUDT19 ATP2A3 CAPN1 CD40LG IKBKG ZNF160 ITSN1 POSTN CNMD TLR3 RASGRF1 SPI1 EIF4EBP1 NUMA1 NTRK2 ACKR5 PAXBP1 CST2 CTSH CCNA1 COL5A2 TJP2 ZW10 CXCL13 NR1D1 WNT10B PLA2G6 TYMP TTF2 PPP6R3 BRD2 FOXL1 SMN1 RMC1 TUBGCP2 ANXA3 SOX4 ATP6V1D EGFR GJA1 GNAL CLEC16A NSD1 RAD51 RARA PLXNB2 LGR4 ENG PTGS2 CKMT1A PRPF8 SLC12A2 IFI16 TP53 LILRB2 ACAN LOX DBP ID1 SMC4 MMP1 KCTD11 NPHP1 KIAA2013 LIMD1 CCL18 UGCG PTPN4 DOCK3 PTGDR2 PNN STMP1 PJA1 MRC2 NOD2 HMGB1 PAX5 P2RX4 ITPR1 PSMC4 ARRDC3 PRPF31 PPP3CA XPOT GTF3C1 MEPE HLA-B TERT IL2RA LPAR1 ITGA4 CLPB CD200R1 MCM5 CUL7 RAF1 SNX9 CD300C EPX TBC1D9B CDKN1B DTNA FABP4 FGFR2 UBL4A ARRDC5 SELE RAP1A S1PR1 EPOR CAV1 PGK1 TNFRSF12A CNOT12 PCDH7 FIP1L1 SEMA4D MYADM SMAD3 CPT1A BMP2 CASP7 FOSL1 IL22 TNFRSF1A TLR4 TYRP1 PTPN6 CPD WLS SOCS3 F2R HAS2 CAMTA1 ANO1 SLC7A7 TNFSF18 BOD1L1 CCNC MTMR11 NDFIP1 CRTAP ELAVL1 LMOD1 PJA2 IL20 MMP2 TM4SF19 GUCY1A1 PAX6 VCAM1 ZNF687 PTGDR SERPINA3 AJUBA LILRB1 S100A8 CXCL10 HADHA TNFRSF6B HOXD10 HNRNPA2B1 DOT1L CRP KHDRBS3 FOS ATP11C CACYBP GPC3 SQSTM1 INPP5D COX5A GPX1 ABCB1 PPARG LAMP1 FSCN1 SPATA13 RBBP7 RGS10 APBB1IP AMBN ACTB ASGR1 DYM VSTM1 CXCL2 ADAM8 SCARB1 THBS2 NR1H3 PTCH1 LAIR2 CNR1 MAP2K3 BMP3 HRAS CCL27 IRAG1 FCER1G TLR7 KRT7 MPP1 SELENOP MED1 PARP1 FOXD3 MECP2 TERF1 CTSE ZIC2 TFE3 CDK1 PLG SRGN TCTA SLC29A3 IL6R SLC9A1 CD44 HADHB KAT6A INPP4B SMAD4 PDCD1 SBNO2 PHF7 YTHDF2 SIRT2 CCN6 RP2 FNIP1 TRIM26 DIO2 GFI1 RAB12 NLGN2 RAB9B USP9X KARS1 PLAU RAC2 KRT19 STK17A CD83 GCG OBI1 ASIC1 FLT1 MTR PEX7 SH2B3 TPP1 MITF ZNF845 CYBA MAPK14 SORBS1 IKZF3 H2BC21 VTI1B TSPAN7 CDH11 TRIM4 DNMBP LLGL1 ZEB1 BMPR1B ENTPD1 WDR36 TJP1 TSHR ADAM17 NSD2 AHI1 CD109 MAP1LC3A HOXC8 CCNT1 ATP6V1H EPHB4 NOX1 HHIP KRT9 ZDHHC6 TMEM64 KCTD20 IFNA1 ACP3 GALNT3 STN1 CPQ SMC2 LILRB5 FETUB RLIM PIK3R3 DACH1 LCK ANKH CNTROB IL32 WWOX MAP3K4 ACVR1 DDR2 MAP3K8 AHR IGFBP5 CD40 SLC8A1 MMP11 TOP3A WNK1 NGF HRH2 PIK3R4 BCAR1 UBASH3B PRPF40A GPR137B EDA CD46 NFKBIL1 DLC1 FGFRL1 ZBTB40 CCL19 TREM1 ST3GAL1 PDIA3 DDX3X JUN AEBP1 PTGS1 GPHA2 ATP6V1F PEX2 TNFSF15 TEAD4 FGF8 IFNL1 YES1 FOSL2 MIA2 PFAS SPIC CSNK2A2 RBM15 IL4 SMARCB1 SLC39A14 ASIC3 SHC1 NOG IRF4 KLF2 CCNB3 ZSWIM8 FOXO3 EPC1 SIGMAR1 DEK DLG3 IL1RN CD2AP NUMBL SREBF2 IL18R1 IFNG CDK6 PTPRO CD34 IL27 CAD FFAR1 ITGB4 MSX2 EEF1A2 ATP6V1G3 RAB7A PML CALR NCF1 NMB EEA1 CLEC11A HAMP CFAP20 CA14 MAPK3 PDLIM5 YTHDC1 BECN1 DEF6 PPP2CA TSG101 HMGCR YAP1 ITGA1 FGFR3 CCL13 PBXIP1 PDLIM7 PDLIM3 CD9 H3-3A CCL15 HSF2 ACTR3 COPA H3-4 GPX3 RAPGEF4 ASPN TNFRSF10B CLCNKB MFAP1 EIF2AK3 SIRT1 STIP1 GET4 NTRK3 NHERF1 OSTF1 UBE2L3 SLC40A1 TRIM31 HLA-DRB1 MAPK11 ZNF446 SDC1 TAF15 SKIC3 IKZF1 EHMT2 NR1H4 MYB UTRN H2AC18 ELK1 HDAC5 SART1 BTK XIAP MYO1D LAMTOR5 SIRT6 GAPDH PLS3 APOB ZNF675 DNMT3B MMP17 PTPN3 P2RX5 MYD88 CHI3L1 CSF2 THRA EIF4A3 PTX3 KIAA0753 TMOD4 CPSF3 OPTN CHIT1 TRAF6 AKT2 KRT2 VIM ATP6V0A2 RCVRN COL1A2 SNW1 MTNR1A NOLC1 KLB MAGED4 LEF1 ANKRD13A MLANA CSF1R EXT1 DPEP1 APOA1 CLCN1 TSHB SIX2 PPP3CB ACP2 ALB ACTN3 OCA2 SETD2 PLSCR3 PSMD3 IL33 BMPR2 KLHL12 SLC37A3 ASGR2 IQGAP2 NOTCH2 PRKCA PSMD14 SLC20A1 TLN1 CD82 RNF146 PPARA LAMC1 AMPH LECT2 SPP1 ADAM9 SLC1A3 TLR9 GLA CCL20 FST PSCA PLAUR TYROBP TSC2 ADAM12 CD36 ADORA2A SMAD1 S100A1 DDX28 ZNF326 CHERP OVGP1 WDR5 DCT MIOS WEE1 TGIF1 FGF3 IL3 CCR9 ERLIN1 RUSC2 ADAM2 MCM3 BGLAP TF NLRP12 CXCL8 PORCN PI4KA ARRDC2 TBK1 HMGA2 SQOR MYBPC3 ZNRD2 LRSAM1 YTHDF1 ATP6V0C EIF4A1 HDAC2 FKBP10 DYRK1A SENP3 CHKA CCL5 IFITM5 ZBTB7A ANP32A GTPBP2 REN LENG1 SPON1 COMP SH3GL1 WDR6 NR3C2 NTN1 EGF SLC9B2 IRF2BP2 CR1 SIL1 CHEK1 CLDN14 SMU1 LPAR6 APC IFT80 PDE1A OXTR ACKR1 ALDOC SOSTDC1 MAPK8 USP5 STIL PPARGC1B SGMS2 GREM1 H3C6 BRCA1 ALDOB UBE2D2 TDG KHDRBS1 CACNG7 SLC25A6 FDPS PRELP ZC3H18 ZBTB7B LAPTM5 LTA GLP1R AAAS TPH1 CFI BHLHA9 IHH ANGPTL4 ABCC5 MEN1 CNR2 CCL24 IGF2R CHD3 HECW2 RBM17 CA12 SOD1 ACP5 ALPP TNFRSF10D WDR33 PIK3CG BDNF SNCG SOS1 RILPL2 KIF16B CARS1 BTBD10 ARRDC4 FOXO1 SFRP2 NPHS2 DRD5 CALCR DCLK1 ATXN2 SERPINE1 ABCG2 TMBIM6 CLEC4A ARF6 ARL3 CCR2 KRT12 SPHK1 TXNIP SETD1A FLT3 FGF5 CCR5 BTG2 PTPN11 MMS19 VAV3 CKB UBE2D3 FUS LAMB2 PLEK CNTN1 RAB10 NPNT SGPL1 INSR COL2A1 KDM5C LMNA LGALS8 MAP2K1 EPB41L4B ITGAL MAEA TIE1 DIAPH3 EPHA2 CD8A CTNND1 THBS1 CYP1A1 DNM2 CD276 TRPV1 TARDBP P3H4 FUBP1 USF2 RNF31 MSX1 SNX10 TGFB2 CCN4 TSLP TSC22D3 S100A12 DDX41 MRC1 PDGFB SEPTIN9 TOB2 SCARB2 HDAC4 NINJ1 ERN1 LRRC3C GRIN1 ACP1 CASP6 TLN2 FGG INS SLC23A2 TUBB6 IARS2 RBM26 ATP6V0B MC4R TGFBR1 DKK1 SAP18 RELCH DDX20 LRRK1 CELA3B SEMA7A CCR4 HIVEP3 CIC PTPN1 CLU MMP10 IGSF23 IGFBP1 ORAI1 LRP4 POU4F1 FASN GCN1 E2F1 MPP7 FPR2 MAP2K6 LDHB PRDX6 ALDOA TRAF2 PTH1R HERC2 IL5 COPB2 PFN1 CXADR NMBR DKK2 PTPA DDIT3 CDK12 HOXD13 ITGB2 C9orf72 RIOX1 CDKN2A ASH2L CTNS DMXL2 TNFRSF25 PKN3 APOA2 LTBP3 CASP1 CDCA4 CACNG6 ITGBL1 MBL2 F2 ACTN4 TNFAIP3 GIP CWC27 PGF ADGRF1 STAT2 ATRAID PALS2 WASL USP11 CDK4 VPS11 RHOA CDK9 EZH2 PARP2 NEDD4L ZCCHC8 ADM CLEC5A S100A9 H3-3B ABI2 BCL6B NAMPT FERMT3 ITK CTSD HP1BP3 ADIPOR2 GRN TAB2 UHMK1 SERPINF1 TEAD1 EDN1 HOXD11 S100A7 RHOD THNSL2 SELENOW PTH ATM TUBA1C FBXW7 SVIL MAPKAP1 EGFL7 ANXA8 CD33 RAG1 ERVW-1 IL21R RAB1B PLAC8 CRKL DPP4 RGN HMOX1 CLEC4D SOX9 GLI2 ITPKC DLL1 NOD1 TCF7 IL17C SDCBP NRAS BUB1 KL SLC16A11 FN1 DYNLT1 RAB8A POMC STATH CYSLTR1 SGK1 KRT10 TIMP3 EPAS1 SNAI2 PDXDC1 PRKCG IL7R ATP6V0D1 CCDC170 SIRPA CDKN1A GDF5 AKAP11 XBP1 IKBKB EEIG1 PRKCB MET CFD SRSF1 DVL2 PKM TRIM5 TNFRSF18 MRTFB CXCL1 COLEC10 NEK2 ZMYM2 RAB11FIP5 STING1 SKAP2 UBR4 ATP6V0E1 PTPRE MYO6 STARD3 JAG2 PRMT1 MBOAT7 CX3CR1 CXCR3 NLRP3 PTGER1 ATP6V1G2 CXCL5 STAT1 POU4F2 NOTCH3 FYN CCND1 FLOT2 ADAMTSL1 RPS9 CXCL11 PTDSS1 CST5 ESR1 ROR1 P3H1 TSPAN4 PSMB8 FOXM1 GDNF CACNA1B ABCD3 SCIN CASP3 MAF METTL14 FSTL3 FAM91A1 CSTA ADAMTS1 NDEL1 MDC1 ADIPOQ ATP6V1A CYP4F3 FGF2 CARTPT PPP1R11 PLOD1 CYP21A2 BAP1 MTA1 EEF1A1 TNFRSF17 TET2 HIF1A CNN2 LMTK2 NFE2L2 TCF7L2 CSF2RA FBN1 NFKBIA GJC1 PLCG1 STC1 CCNE1 HSPA5 NDUFA13 WAS MEAF6 MUC1 MYO7A EPB41L3 RBCK1 MLLT3 CDC73 LPAR2 HSPA4 LTB CPSF1 MB LGMN TNFRSF11B VCL APP CAND2 SEMA3B CASR CHAF1B SMS IGF2 CSF3 TNFRSF1B LILRA6 ATP6V0A1 F10 DNAJC10 BID RNF185 MMP16 MEAK7 CWF19L1 ATP2A2 HEY1 VWF LILRA5 GH1 DNMT3A ACTN1 MYH2 IRS2 SPN CUL3 CCL25 BCLAF1 LNX2 PTPN13 GSK3B TNIK ZBTB38 OSCAR BMP1 LTB4R2
Column: pcbi.1014828.s004.xlsx-GeneCards_Genes-GeneCards_Genes_Associated_with_Osteoclast_Differentiation

Genes (2151): MS4A4A SKIC3 IFI44L SULT1B1 MSANTD3 NR4A3 C11orf96 S100A10 PRDX6 SS18L2 NDUFB4 GLIPR2 PHGDH EHD2 IGFBP6 SOD2 TCF4 MYO1C YTHDC1 KLF3 RPS14 CORO1A GNS PRELID1 ARPC2 ISG15 PLP2 PRNP CMKLR1 NSA2 CCT7 HCST FRMD4B PRDX2 CSTB MX1 JMY EIF3J NDUFB9 HPSE EIF5 STK17A CD24 VASH1 JAML TMED5 CSF1R MAP4K4 SND1 RPL36 MRPL3 CORO1B GIMAP6 PCOLCE2 SLC1A5 EIF3G DNAJA4 TM4SF19 SIRPA XAF1 IFNGR2 RUNX2 EXOSC5 DNAJC13 OCIAD2 ZFHX4 TUBB2A PRR5 IFRD1 PARM1 HPF1 ALAS1 FSTL1 HSPE1 UGCG HLA-DOA MYL9 TPD52 MGLL RPL27A RFLNB SRD5A1 LXN CLIC4 GCNT2 CD14 UBTD1 PDGFC PRRX2 ADK LAMA4 SCRN1 NDUFB7 SQSTM1 CTSS ELF1 CNRIP1 ATP5MC1 CHST12 SEPTIN1 SPINT2 TXN2 MAGED2 IFIT2 LIPA POLR2A OLFML2B DAB2 KMT2A ZFYVE16 GLCCI1 SYNE1 RPL3 PHETA1 IRF1 ESD EMP1 TNFSF9 CD28 SCARB2 SGMS2 SYNGR1 SPAG7 GSTO1 IARS2 RANBP2 STAP2 SERPINH1 NAMPT JAK1 MARCKS UCHL1 ALKBH7 PIK3R5 DCSTAMP SGMS1 HDLBP PPIP5K2 FAM107B MLX FCN1 ANTXR2 SIRAL2 DOCK4 CD48 NDRG1 SPNS2 SRGAP2C ZC3H12A PCLAF BIN2 TMBIM4 TGM2 FCGR3A ABHD17A HLA-DQA1 CISD1 EMB NIPBL TRIOBP FDFT1 CACNA2D4 YWHAH CD59 RUNX3 RGS3 CFAP119 COL6A2 TIMP1 MPG HLA-DMB MGAT1 GADD45B MDH2 GNPTAB LILRB4 EPM2AIP1 CISD3 CCT6A ARF6 EMP2 SPINT1 INPP5D GOLM1 RGS10 NRIP3 PKM SCN1B DNAJB6 CD44 PRELID3B TMEM181 RNF5 TRPS1 PIK3R1 TUBB4B TMED3 RGS1 BCL2A1 SERPINB9 MRPL23 FAM20C MRPL47 IL10RA UCHL3 ANKRD11 GIMAP7 EFCAB14 CA2 TLR4 SERPING1 MT1X SH2D2A BNIP3 MRPS34 TAPBP NASP C1orf162 NSMCE3 PNKD RRBP1 HCK DUSP2 ATP5MK NDUFS7 CDKN2D COTL1 TAGAP RPL35 ARL4C RPL9 RNF125 CTTNBP2NL STEAP1 COPZ2 KLF2 EEF1B2 SRM GLRX FJX1 TREM1 MRPL27 MYO1B CD69 RAB27A BATF GNA15 MEF2A C1orf54 RDX NSMCE2 PARVG CTSK TUBA4A PER1 ADAR NAA50 EIF4A3 GSTM3 NFKBIA TGFBI OXR1 TSPAN31 MYD88 RPL7 SQOR RPL18 RPL15 APEX1 TBC1D4 RPS8 LYPLA1 RNF168 CYSTM1 IDH3G MSN RSL24D1 PIP4K2A HES4 RPL8 NID1 HERC5 AURKAIP1 PRPSAP2 ST3GAL1 TSPAN3 CCNYL1 HSPB1 FAM162A VEGFA CST7 FNBP1 ACADVL GRN PRMT9 MPEG1 TBC1D10C FERMT2 CD109 TNIP1 TRIM38 PNP MTCH2 COX6A1 MYO1G CXCL8 SAV1 CDK5 SDCBP GOT2 CEBPD FMNL2 NQO2 SLC16A10 SNX8 DDR2 IL10 SLC8A1 PPFIBP1 VAC14 ZCRB1 ANKH GHITM CD8A NAT14 EIF3A EFHD2 LGALS1 LYVE1 MRPL40 MRPL18 TPST2 COX4I1 FCGRT KCNN4 PFN2 CDC26 CRIP1 S100A6 UQCRB DYNC1H1 SLC16A3 GNAI3 AP2S1 MBOAT7 GTF2F2 MARCHF1 MS4A6A SLIRP SF3B5 MGAT4B LBH C6orf62 MRPS7 GPR34 MDK SIVA1 ALOX5AP DDHD1 FKBP4 CXCL1 EIF1AX RYBP NDUFAF4 DHCR24 IRF9 CTSA OSM RWDD1 FCGR2A SNN CD81 GJA1 RBP4 H2AC6 SRC LSP1 EGFL7 ZFAND2A PRPF38B RASA2 RFTN2 BRI3 TMCO1 NSD3 SUCLG1 NHLRC3 CBR1 GRHPR MRPS35 BPTF CENPX IFI27 SPNS1 METTL26 OTUD1 RPS26 ICAM1 RPLP0 SDC2 EPSTI1 KIFC3 HLA-E MRPL21 YPEL5 EVI2A HLA-DQA2 NDUFB10 APOBEC3G RAB34 OSCAR TTYH3 ETV3 FLNB MFSD12 CCL3L1 RPS2 CD52 ICAM3 ARFGEF3 AIG1 NIT2 MALT1 ZBTB20 ECHDC1 MYL12A NEDD9 IER2 B4GALT1 GALNT1 CST3 FTL EIF5A CLEC4A COL5A2 PHLDA2 TTC14 TKT TWIST1 PDCD5 TLR2 PDE4B MYDGF TP53I11 PPP1R12A RPS18 ENAH ACTN1 PLEK ATP1B3 NAIP PPA1 SLFN5 GTF3C6 TSPAN14 SAP18 HNRNPA2B1 ARRB2 NR4A2 TMIGD3 NFE2L2 S100A4 PTMA S100A13 PLAAT4 TAMALIN RETREG1 CD74 CD3G LGALS3BP PREX1 EMP3 NNT CYB5D1 TMEM98 LDLRAD4 TUFM C2 REPIN1 MRPL20 TBC1D2B TGFB1 DHTKD1 CENPC LAPTM4B DIXDC1 ATP5PO KMT2E LOX ETFB TNFRSF11A SLC16A7 PARK7 C3AR1 MLLT11 PSAP TNFRSF1A COL3A1 GLMP MAML2 FEM1B SAT1 NDUFV1 MX2 KIFAP3 CCDC107 EEPD1 SORL1 PTPN11 OAS2 CAVIN1 SERTAD1 GOLGA4 TMEM59 ADCY7 RILPL2 RASSF4 MT2A CD68 NDUFS2 PMEPA1 DGKI SLC11A1 SGK1 HM13 FKBP7 SPTBN1 TRAPPC3 CIAO2A EGR1 SPTLC2 HLA-DMA CD7 CD2 MDFIC ALDOA HSPB7 FOLR2 CCL3 GDI2 WLS AP1S1 RPL22 RELCH ARL6IP5 JUNB DENND5A MYL12B VPS37B TM9SF2 RPS17 SNX5 PDHA1 RAB20 RPL10 NFATC2 MMP9 LAIR1 MCL1 AXL N4BP2L2 TXNDC17 MVP MYCBP2 SEC22B CMC1 IFITM1 CALHM2 HLA-DRA EIF2AK2 FCGR2B MRPS16 PTPN1 ISG20 CLIC1 SPARC TMEM176B NDUFA10 TRAK2 EHD1 ST6GALNAC4 EIF3D MCOLN1 NIBAN2 ERRFI1 CXADR SEPTIN11 KTN1 EIF3M RAC2 TREM2 OXA1L IKZF1 PPP1CB HIF1A ZC3H15 MSR1 ANTXR1 TLE4 DUSP1 HLA-DRB5 NFATC3 FPR1 NDUFA8 SUCNR1 NFATC1 CPQ CSRP2 ZFP36 COX6C HMGB2 GMPR MIF CCL5 FILIP1L RPS27L LGMN CHCHD3 ZSWIM6 FCGR1A IL1RN PLAUR STAT3 TMEM70 DDX5 MT-ND4 UBAC1 HLA-A KGD4 PRDX4 PDE4D LMO7 SON IMP4 TRPV2 CD164 DLX5 COA4 IFIT3 NUMB QPCT CAPG DDIT4 MAF GREM1 MDFI COL1A1 DDX17 RPL14 CMTM7 COL5A1 TCN2 SLC5A3 YBX1 LILRB5 OLA1 RCSD1 RCN3 RER1 EIF4EBP1 NREP PNPLA8 ATP5PB IL32 CYCS ADAM17 PLEC LITAF RPL37 LAP3 PLSCR1 FOSL2 STK32C IGFBP7 EPC1 EEIG2 ESRRA MGP CD63 ACAP1 PPIC PHPT1 RNF13 TNFRSF12A STEAP3 NIN CLDND1 NDUFAB1 DPYSL2 NDUFS6 NDUFA6 HNRNPH1 COA6 H2AJ YWHAB HACD3 EPAS1 ITGA5 PTPN12 CTNNB1 SUB1 RAI14 CLPX PDGFB MRPL4 MRPL52 FAM20A GTF2B MYG1 DDX3X SIGLEC1 CEMIP2 PIM1 CHML MT-CO1 SLC25A11 HSD3B7 RUFY4 NNMT CYTH1 IGBP1 CYRIA NIBAN1 MPC1 C1QC RPS13 CXCL2 RPL36AL AFF1 BACH1 SAMD9 RPS5 MTLN GNA13 IDH3B LAMP1 CYC1 HSPA2 ACER3 IL2RG MYC INPP4A ABCE1 METTL5 TNC TNFSF12 SLC4A2 CORO1C PLBD1 FOS ITGAV TARS1 CFL1 HCFC1R1 SYAP1 EMC6 MRPL57 CCSER2 RALA RAPGEF1 CCN1 PDLIM4 RSL1D1 ABI1 ATF4 C5AR1 EIF2S2 RPS25 TRAF3IP3 RPL30 LDHB FXYD6 CCN2 MRPL15 RND1 NDUFA2 LRP1 JUN MYLIP PLAAT3 RAPH1 IL7R ATP5F1D IDH2 WTAP SATB1 RHEB RPL12 DMXL2 CALM3 CTBP2 APOBR NDUFC2 CD38 HEBP1 RRP7A HLA-C SP110 SLC43A2 EML4 PIM3 IRF8 LAT REL GLRX5 DHX29 LY86 TIMM17A ATP5PD PRMT1 FKBP2 TST COX7B GSN DRAM1 TIPARP CD58 ZNF644 MRPS2 MXD1 RGS19 SLC9A7 LAMP2 IER3 UQCRQ GPNMB PDE4DIP CHSY1 DRAP1 RPL26 LMNA AKR7A2 STOML2 GPR132 ENO1 MICOS13 SLC39A13 RBM38 NR4A1 TNFAIP2 RHOC SF1 PDCD2 LPCAT2 CHCHD1 NHERF1 ADA2 EMILIN1 LRPPRC ZNF428 FYN LIMD2 CCL4 WWC1 VCAN GSAP PMPCB PTGS2 CKLF HADHA RPL6 PPAT ABCA1 GUK1 CDK4 SNRPA1 ATP6AP1 PSMA5 SHTN1 MT-ND2 PLTP AKAP6 BDH1 LST1 FBLN1 SCP2 PBDC1 CCT2 NDUFC1 QKI ANXA2 RPL29 COMMD9 PRRX1 PFKFB3 SEM1 MRPS6 RALGDS FNBP1L IGSF6 SUN2 INHBA RILP LPAR6 CYBB HMOX1 GPI ATP6V0E1 PAIP2 RNH1 CTSZ RPLP1 DDT BTN3A2 RPLP2 LYN NEURL3 CPE PDPN AHCY PLEKHB2 NME4 PSMD3 CXCR4 RPL27 PRDX3 C12orf75 LUM CPEB4 ZNF462 HES1 GAS7 PHTF2 RPS28 AP2A2 ATP13A3 CDC42EP3 RAB3IL1 TCF7 SLC7A7 PSME2 COX5B CKAP4 RPL23A SNRPN MAP1A STAB1 CARHSP1 NDUFS8 TPM1 SDC1 STRADB CLSTN1 BAMBI AAK1 MT-CO3 TCF12 ARID3A CDC42SE2 PMAIP1 CLEC7A CCDC71L GON4L SLC7A5 PSIP1 MYO1F ARRDC3 RABAC1 S100A9 RPL19 CMTM3 B2M HLA-B MERTK RAB21 SGCB OLFML3 SLC39A1 RPS12 PPIF PPP1R10 ISOC2 IGF2R ABHD2 GLUL CMTM6 FOXN3 RANBP1 PFKP NES RASAL3 PDCD4 PHF20L1 NDUFS5 UBC PDGFRA VAMP2 C1QBP TSPO NDUFS3 FERMT3 HLA-DRB1 COLEC12 COL6A3 KDELR1 FCER1G LCP2 BST2 NDUFA12 RPL17 LTB NFIA TIMM8B RCAN1 RHOQ CD84 DNPH1 RRM2 DOCK5 BIN1 HCLS1 SFXN4 DNAJA1 MXD4 PAICS NFIC TDRD3 SH3BGRL MAPK13 F13A1 CHIC2 UROD SLCO2B1 HINT1 WWP1 EIF4B CCNG1 CAVIN3 ITGA2 VDAC1 ALPL GIMAP4 HTRA1 LSM4 SYNE2 FKBP5 ARHGAP10 HACD4 TIAM1 SMS SASH1 THBS1 NPM1 AKIRIN1 NME1 MXRA8 NCF2 MRPS5 RPL22L1 CD86 PHLDA1 ATP5MC2 PTGES2 PTPN7 TMC8 UQCR10 TMX2 COL6A1 C1orf122 HBEGF WDR43 ENTPD1 GUCD1 SLC25A37 YWHAG DUSP4 PTRHD1 TPM2 REM1 SRGN IL1B ZFP36L2 C1D MTIF2 DHRS7 ATP5MF AGAP3 ARID5A MTX2 RNF213 GASK1B BTG3 UBE2M MRPL34 EIF2S3 HAGHL DSE IBTK RHOH GIMAP1 CLEC2B PTH1R IFIT1 ARHGDIB PYGL RSF1 RAD21 WDR45B HEXB PECAM1 GPR65 LACC1 C1QA SYTL3 C12orf57 RYK MRPL35 RBM8A LY6E EPS15 COX7C GLRX3 SAMHD1 LRP12 CNIH4 EFEMP2 IGF1R ARL5B TSC22D3 ITGAX CNN2 SLC43A3 RAE1 TRIB1 MRPL17 LIMCH1 AKNA CYBRD1 ODF2L RAB7B CXXC5 CD93 SPP1 RXRA PLRG1 CLEC5A ANPEP DNAJC4 BAG3 IFI6 CDKN1A KLF4 RNASE1 YBX3 CAPZB RAB4A RBP7 CD302 CASP1 DNM1 CTHRC1 CHPT1 MRPL24 HSD17B12 AHNAK SELENOK RAP2B LACTB MDH1 HYAL2 POLR1F SH3KBP1 CCR1 UQCR11 FXYD1 TGIF1 MRPS12 HADH KCTD12 SOX4 PAG1 FKBP10 HSPA9 LTBP4 MT-CO2 EPB41L3 LIMS1 COQ9 COL27A1 KDELR3 MRPS30 FHL1 PM20D2 COMT PGLS MEF2D CSK PLIN2 SET TNNI2 VSIG4 RPS9 TRAP1 ANXA6 ARGLU1 PMP22 JUND ATP6V0A1 ACSL1 LYSET GAL PXDC1 NDUFA7 COMMD6 DST MAST4 MID1IP1 ZFHX3 GPX3 NINJ1 RPN2 PLOD2 COL11A1 SCPEP1 NCOR1 RPS23 LDHA EVA1B COQ8A CCDC85B SIGLEC15 TGFB1I1 RPS11 SPHK1 MIDEAS CCDC80 JDP2 HNRNPU ARFGAP3 RPL21 COMTD1 ZMYM2 LYZ ENPP2 LPCAT1 PACC1 ENDOG RNASET2 MFSD1 EGR3 ELL2 HIVEP1 IGF1 GCSH RPL4 RPL37A MKNK1 TNF SLC37A2 ITGB3 BTG1 IFI44 FGD4 CALM2 PGAM1 FOXO3 EXT1 TACC1 DAZAP2 STING1 CUTA GADD45GIP1 CLEC2D ATP6V1G1 NFKBIZ XPR1 SARAF RPS3 NDUFA9 ASH1L CD27 EIF4E TRMT112 HDAC2 PLA2G7 ISCU MAFB BIRC3 SLC7A8 SRGAP1 PAXX CTSH FH UBE2S BCAR3 SEPTIN7 H1-0 FAM133B MAT2A RNF149 NUCLEOLIN TNFAIP3 METTL2B RBM39 NAF1 CCL4L2 CTSB GPR155 CLUH SLC9A9 CXCL3 TFRC VKORC1 COL11A2 SPTAN1 ICAM4 MAFF VSIR CITED2 POLD2 ALCAM TSC22D2 FUS IFITM5 CCDC167 NKG7 KANSL1 COL1A2 RASSF5 ANKRD13D NPW UQCRFS1 IDS RNF181 MATK GRINA PSTPIP1 ICAM2 COX6B1 NOL7 ST6GAL1 ANGPTL6 DPP4 PDE4A RND3 GALK1 MTCH1 CDKN1C DDX3Y CD40 RETN RPL5 NDUFA5 MEF2C IFT25 C9orf72 IL17RA TYROBP GNAS ARLN RPS21 SLC39A8 EGR2 OCSTAMP EIF2A ZBTB10 ATM TMEM119 TPST1 MRPL12 UNC5B PSMA3 CSRNP1 FAT1 ITPR2 TWF2 TUBA1C B3GNT2 NAA10 IMPDH2 BASP1 MED30 KDM6B THBD POLR2B SKIL F2R LARS1 MYO9B CFL2 PPP4R3A GAS6 TAGLN2 CTTN DLAT NBL1 ECI1 RPL36A ATP6AP2 TXN G0S2 ANXA4 GPRIN3 SESTD1 SSBP4 CFLAR CRIP2 PARP14 SEC14L1 COX7A2L AFG3L2 PTGER4 SUCLA2 IRS2 ATP6V1E1 RUNX1 RNF145 GYPC PXN PHB1 SRSF2 ITPRIP TXLNB DBI NARS1 SH3GL2 RPL41 LILRB2 CTNNBIP1 STMN1 HYI CCT4 MRPL14 CD33 AEBP1 GBP4 CDK18 LCK PCOLCE DDX6 JMJD6 TNFRSF21 TMEM255B RSRP1 NDUFS1 UPP1 XBP1 OXCT1 ATP6V1A RPS6 GPR84 TNFAIP8 MRC1 CDC42EP5 EVI2B IL16 SUSD6 SPPL2A MT1E HMG20B ADSS2 ACAT1 EREG GPR183 CCNB1IP1 UQCRC2 C3 ATP8B4 C1orf21 EXT2 RPS4X OTULINL MYO10 TOMM20 TENT5A PFDN5 MAGEF1 PPP2R3A DNASE2 IFI16 SFT2D2 CEP170 ATP6V1F RBMS1 NAGK PLEKHA5 PPP2R5C NFKBIE CCRL2 CHST11 SASH3 ATPAF2 ZFP36L1 NDUFB3 CFD RB1 ID1 RPS16 RPS27A GABARAPL1 MFSD11 DDAH2 TOMM40 VDAC3 MRPL11 TPI1 TAF7 PTAFR BNIP3L DUSP5 GBP1 HLA-DQB1 GLRX2 IRF7 DCTPP1 THAP2 TES GZMA LTC4S ATP5F1C BRD2 SRSF7 PCBD1 CCT8 TCIRG1 PTP4A2 BCAS2 MAP2K3 ATP5F1A DDX24 FOSB RPL24 MYO1E NRP2 LRRC75A GADD45A RNF166 CREG1 SPI1 KLF13 SULT1A1 METRN CELF2 BBLN THOP1 NRP1 KCNMA1 ARID5B SSPN ALOX5 RHOF PLK2 NPC2 SHOX2 DVL1 RPS20 TIMP3 OGFRL1 KRAS AP1B1 CEBPB UQCRH OPTN ZBTB1 MRC2 NSMCE1 HSPA6 YWHAZ RPS24 PKIA TMEM165 PABPC4 MFAP2 IBSP SP100 TRIM22 BOD1L1 PRXL2B PLEKHG2 SOCS1 VEGFB BTBD6 SLC15A3 GZMK DAAM1 VIM SLC40A1 ADAP2 AKR1B1 EMC2 EIF2S1 SLC25A5 PDLIM1 BCL2L11 TIMM13 NUDT1 TNFSF10 KIDINS220 PBRM1 STRIP2 TNNT1 MSX1 PTTG1 ATP6V0D2 EEF2 GBP5 MPHOSPH8 PSMB9 A2M FPR3 SNX6 CTSC NDRG4 NPL UTRN CCDC3 ST3GAL6 NUDT16 BEX3 ITM2B LIMA1 SLC25A3 PRRC2C PHLDA3 IARS1 DCN ARPC3 COX8A NDUFS4 CD209 POSTN CCND3 SNX10 ARF4 CLCN7 GNAI1 SLC2A3 NFKB1 OGT ITGAL SMCHD1 FMC1 PPA2 TNFSF13B PLK3 VMO1 HLA-F ARID4B ITSN1 DENND2D N4BP2 IFITM2 IQGAP2 CTSL TMX4 ANKRD12 SPATS2L MMP2 RPL23 SAMD9L OAF UBAC2 RPSA AUP1 RABEP1 DARS1 IFITM3 SLC4A7 GALE AP2M1 MIF4GD CDH11 NLRP3 ECHS1 RGS2 PAPSS1 CYTIP TRA2B CNPY3 ATP6V0B SAMSN1 MRPS33 GLO1 IVNS1ABP CXCL16 PA2G4 ACBD3 FAM53C PGK1 MYH9 RHBDF2 ARID1A F5 HSPD1 ATOX1 MSRB2 MIDN CKB AREG COX7A2 PDXK RACK1 ARHGAP45 UQCC2 ATP5ME MAP1B GPX4 HADHB KIAA0040 TXNL1 MAP3K8 SDC3 MAGOH TMEM14C PTPRC LAT2 NUCB2 PHACTR1 SDS CD53 APRT TNFRSF1B USP15 PLXDC2 POU2F2 RHOB TMEM147 EIF3E METRNL CIB1 LGALS3 SLC25A4 TYMP STAT2 CD83 CERCAM NFIL3 TCEAL3 SRSF5 SPOCK2 ATL3 LYST PRKAR1A PIK3IP1 GMFG SOCS3 NOP16 SERPINE2 CDKN2A COX5A NAA38 STK4 RPL39 SERPINA1 RMDN1 DYNLT1 NDUFB2 HNRNPA0 HSPG2 GPX7 SERPINB1 ITPRIPL2 PEBP1 AOAH NDUFB6 AIF1 GGCT PHB2 APOC1 UBE2C ETS2 AUTS2 BAG1 CREB3L1 RAB38 PARVB RAB13 SLC25A44 CARD16 ABCG1 MS4A7 FBH1 LEPROTL1 ATP5MJ FAM13A CSF2RA ATP6V1B2 RORA MARCHF9 MRPS18B TUBB6 SH2B3 MRPS22 PNMA1 RAB8B MFGE8 KLF10 NCOA4 VAMP8 GCH1 GCC2 CALR NIPSNAP2 PBXIP1 PRCP FXYD5 TLE5 RNF187 BTG2 SDHA BGN CD247 CLEC11A TAP1 TM4SF1 CALD1 MITF HYAL1 CTNND1 FLI1 NACA CERT1 GLUD1 NANS RGCC GOT1 MRPS18C CD37 IMP3 SLCO4A1 TENT5C ARHGAP26 NMB CHD1 THOC7 RALB FAM177A1 EZR G3BP2 ATP5PF SPR PLXNC1 FABP3 TMEM176A GAPDH FAM174C SERBP1 ZEB2 YWHAE FGFR1 CAPN2 RPS7 GPR137B NDUFB8 LY6K GRK2 SNRNP25 ARMCX3 MRPS25 MGST3 IL18 TPGS2 GATM PLAU PNRC1 TIMP2 FRMD6 BOLA3 RASGEF1B INTS6 TBCA IFRD2 JPT1 PLS3 P2RX4 STX11 C1QB ATP5F1B RAD23A SFPQ TIMM10 S100A3 CAST NDUFV3 CD36 ENSA TMEM248 DOK2 DIPK2A EPRS1 XKR8 ATF3 SLC2A4RG MARCKSL1 TCF7L2 FYB1 CD9 GRPEL1 MCRIP2 TOP2A CPVL ORAI1 POLR1D ITGB2 ANKRD28 SP7 GBE1 OAZ2 ID2 PPM1K CREBRF ATP2B1 GZMM PARP8 GNL3 STK40 RPL18A POLR2K ATP6V1D TLN1 WSB1 PLXNA2 PLIN3 TOMM22 FTH1 MXRA7 CD3D MYO1D APMAP SATB2 SELENOP RPL38 DCTN2 ACP5 VWA5A HIGD2A ITM2A MGAT4A RPL31 LBR BTF3 PPP1R15A H2AZ2 SKAP2 MMP14 SKI SEC11A MRPL36 ATP6V1H WDR91 RAPGEF2 PARP9 CD3E FBXW7 EIF1AY RAB31 CREM TRAPPC2L LEPROT CYP1B1 HLA-DPB1 FAIM JOSD1 SLA CCDC88A TNRC6B CHCHD10 CCT5 DCXR RIOX2 MYADM PCF11 ITM2C IGFBP2 MRPL51 RGL1 SLC25A6 FRAT2 TEX264 LTAP1 MRPL44 DUSP14 ATP5MG CAMK1 RPS15 PPIA MRPL54 GZMB IDH3A UBE2L6 NUS1 ZNF331 EPHX1 MLF2 UQCRC1 NDUFA13 STK17B G3BP1 BBX ATP6V1C1 COXFA4L3 FN1 HMGA1 SOD1 ACO2 PDLIM2 DEGS1 ABHD5 ARHGAP30 TMEM263 MMP19 SCARF1 CHCHD2 CD55 LAMTOR5 AKR1A1 CLTC RBM5 MRPL41 EVL PPID TUBA1A CYRIB MNDA PCSK7 SDHB PTPMT1 STAT1 KLHL21 SNX7 DLD METTL2A SEPTIN9 VAMP5 ORMDL1 VDAC2 COXFA4 AP1S2 CCNL1 RPL7A SSR3 BRK1 RPL10A NDUFB5 RTN4 CD163 CCL20 PIK3CB CCND2 SH3PXD2B TMEM123 P3H2 ARID1B RNF19A KYNU SMAP2 HP1BP3 ZC3HAV1 PIGP HLA-DPA1 SDCCAG8 PRRC2B CBX6 TGOLN2 PRXL2A DESI1 AK5 UCP2 PALLD CHD4 PSMD14 IL1A OS9 SDHD SSR2 GTF3A HERPUD1 PDIA4 SLC9B2 GAA NDUFA1 IGFBP4 PPP1R14B NDUFV2 WNK1 FOXC1 SLC38A1 TMEM37 HNRNPA3 FCGBP ANKRD44 FGL2 BABAM2 MRPS15 PILRA HSP90B1 CPPED1 CIRBP GNG11 EIF6 HPRT1 CNOT6L NFKBID GPX8 RABGAP1L DNM1L NDUFAF3 OFD1 USP36 TFEC CCL2 SYCE1L SUZ12 CNN3 CCND1 SLC6A8 HTRA3 RPS19BP1 MRTO4 PDE3B FABP5 RESF1 ETS1 MICOS10 RCBTB2 ITGA4 ATP5MC3 GAL3ST4 VPS29 TTYH2 MED13L AKAP13 CBLB ARL2 PSMG1 EOGT PRKCB CIITA CHMP1B NENF PFN1 MRPL2 IAH1 EEF1A1 RPS3A ARHGEF1 RPL13A SPTSSA ACSL4 EIF3K ANXA1 PTPN22 OLR1 OASL EIF3B HNRNPM TMSB4X VPS13C SELENOW PPARGC1B UBE2E3
Column: pcbi.1014828.s005.csv--Unnamed_0

Genes (77): COL3A1 JUND MDK MAFB CXCL8 ATP6V1E1 CTSB TIMP1 CXCR4 JDP2 CSTB MAP4K4 IL32 CD37 SRGN PLIN2 CHCHD10 CD84 ATP6V0E1 TNF CKB FCGR2A NINJ1 ATP6V0B TNFRSF12A PTGS2 GADD45B SGK1 MMP9 IL1RN RAC2 ATP6V1B2 CD68 ANXA2 NFATC1 CST3 HLA-A CTNNBIP1 GRN KDM6B ARL4C TMSB4X TNFRSF11A CCL2 ATP6V1G1 COL27A1 MGP TNFAIP3 ANPEP COX5A HBEGF S100A4 FOSB HLA-DRB1 SLC9B2 CA2 NAMPT SOD2 CCL4 CCL5 CD14 JUNB CTSK HLA-B RGS10 DPP4 SPP1 ACP5 HSPD1 MAF TNFRSF1B MRC1 TCIRG1 CXCL2 PKM SLC25A5 SELENOP
Column: pcbi.1014828.s006.xlsx-OSDM-OSDM

Paper: PMC13777120
